Paper: PMC10300553
Gene lists read by software from the paper's tables and supplementary files (Rummagene). Names were converted to human gene symbols, whatever the organism studied; row order is not kept.

Column: mmc7.pdf-19-Gene; mmc1.pdf-4-Gene
Caption: Document S3. Article plus supplemental information
Genes (7): DTX1 PLBD2 PTPN11 RITA1 RPH3A SLC8B1 TPCN1

Column: mmc7.pdf-20-Gene; mmc2.xlsx-LBD-Unnamed_7; mmc2.xlsx-FTD_ALS-Unnamed_7; mmc1.pdf-5-Gene
Caption: Document S3. Article plus supplemental information
Genes (50): ALS2 APP ATP13A2 ATXN2 BSN C9orf72 CHCHD10 CHMP2B CSF1R DCTN1 DNAJC6 FBXO7 FIG4 FUS GBA1 GCH1 GRN HNRNPA1 KIF5A LRRK2 MAPT MATR3 OPTN PANK2 PARK7 PFN1 PINK1 PLA2G6 POLG PRKN PSEN1 PSEN2 RAB39B SETX SNCA SOD1 SPG11 SPTLC1 SQSTM1 SYNJ1 TAF1 TARDBP TBK1 TIA1 TUBA4A UBQLN2 VAPB VCP VPS13C VPS35
